Source: Rummagene, which extracts columns of genes from supplementary tables. Genes are given as human symbols even where the study used another organism, and not in the table's order.

Genes (12): ADA DHFR EGFR GART HIF1A HSP90AA1 PDGFRB SPARC TOP1 TOP2A TYMS YES1
Column: jcav02p0142.nxml--Protein
Caption: Table **3**  May 2008: Upregulated genes, proteins, and matching FDA approved drugs identified from liver biopsy of ACC tumorPRSPARCEGFRPDGFRTOP2AHSP90c-kitP-glycoproteinGeneGARTADAHSP90AA1TOP1YES1HIF1ADrug resistant Genes/ProteinsTYMSDHFR

Paper: PMC3053537
